Paper: PMC9287863
Source: Rummagene, which extracts columns of genes from supplementary tables. Genes are given as human symbols even where the study used another organism, and not in the table's order.

Column: 13075_2022_2837_MOESM1_ESM.docx-0-Antibody
Caption: cytometer and FACS DIVA software (Becton Dickinson) using reference polystyrene spheres of known sizes (0.**1**)  Additional file 1: Table S1. List of antibodies. Figure S1. Effect of m/lEVs on the induction of activation markers in B cells from HD. Figure S2. Impact of EVs on cytokine levels of B cells from HD. Figure S3. Calcium mobilization of B cells from HD. Figure S4. The regulatory effect of m/lEVs on B cell responses seems to be partially dependent on phosphatidylserine. Figure S5. Effect of m/lEVs on the induction of activation markers, cytokine levels and calcium mobilization in B cells from patients with RA. Figure S6. Effect of m/lEVs on cytokine production by macrophages and subsets of monocytes
Genes (9): CD14, CD19, CD24, CD27, CD38, CD69, CD80, CD86, CR2
